Gene lists read by software from the paper's tables and supplementary files (Rummagene). Names were converted to human gene symbols, whatever the organism studied; row order is not kept.

Genes (10): CD19, CD24, CD27, CD38, CD4, CD69, FOXP3, IKZF2, NGFR, TFRC
Column: Table1.docx-0-Antigen

Paper: PMC12394524
